Paper: PMC9377669 (part 3 of 9)
Gene lists read by software from the paper's tables and supplementary files (Rummagene). Names were converted to human gene symbols, whatever the organism studied; row order is not kept.

Column: tx1c00392_si_002.xlsx-Paroxetine-ZNF503
Caption: tx1c00392_si_002.xlsx
Genes (649): MSRB3, JCAD, NCKAP1, FSD1L, YBX3, ETV1, RASEF, GPM6A, RAB3IP, FBXL13, API5, VIL1, EDNRB, EDAR, ZMYM2, DACH1, RORB, CALCR, MEIS2, GDF15, SATB2, ID4, PNMA2, PLPPR4, LMO3, LRRC3B, RBM41, PRTG, LEF1, SMIM43, RIN2, FAT3, SKAP2, IGFBPL1, AFDN, VPS13A, IER3, HUNK, STON2, GEN1, GULP1, KRT38, FGFBP3, CXCL6, PPP1R3B, VCAN, SLC12A1, TBX3, SPP1, BOLA2, CALB1, WIF1, FST, PANK2, NPTX2, CUZD1, PLAAT1, ST8SIA4, DUSP5, LIN7A, SERPINE1, SLC10A4, BOD1L1, TRIM9, FGF8, TIMP3, OGFRL1, ATF5, RAB30, HEY1, WDR17, PRRX1, ZNF638, MFAP3L, EPHB1, TNFAIP6, MACC1, SOX3, TTC3, TNFRSF19, FZD3, PTGR3, KCNT2, TAGLN, NHLH2, CCNA1, PRR14L, LIX1, ARMH4, GAD1, LAMP3, NRIP1, RORA, STC2, PRDM1, PRICKLE1, ACKR3, KIF21A, FAM76B, DDIT3, PAG1, ZNF117, GPRIN3, JUN, AKAP9, GADD45B, NKX1-2, CYP26A1, IRX1, DSC2, PPP4R4, WDR72, CLDN11, LIMCH1, AP1AR, CHD9, TAC1, ETV4, RESF1, NAA30, CTCFL, TNFRSF11B, SMG1, TBXT, SFRP1, TMCC3, MSX1, CXCR2, MKX, NSL1, PRDM5, PDLIM3, IGFBP3, GOLGA4, VLDLR, FGF18, LRATD1, HINT3, ESYT2, PCDH8, PPFIBP1, LPAR6, PHLDB2, GLB1L3, PHLDA2, LIFR, PCDH7, CCDC186, BCL6, DMRT1, ZNF711, PARL, PAX3, CEP290, EML1, SLC18A2, RPL37A, SMARCA2, CNTN1, NIPBL, ZNF703, HOXB8, ZNF718, PLEKHH2, RSRP1, CD44, TMEFF2, PNN, PCSK9, CRYBG1, SP8, CTHRC1, ADGRG2, KNL1, SFPQ, HOXB2, NAALAD2, CCN2, TWIST1, PCK2, NRK, PLXNC1, JAKMIP2, NR5A2, VSNL1, LZTS1, CALCA, GTSF1, PUS7L, EPAS1, LPAR4, FEZ1, MT2A, SAMD4A, MBNL3, GSAP, CDH11, PCDH10, SLITRK4, EIF5B, ZEB2, NRXN3, FAM167A, FGF21, DHRS3, TENM2, ATP1B3, FZD1, TRIB3, LEFTY2, CFAP95, CYP1B1, ZBTB10, MATN3, ANKLE1, PCDH18, RARB, PLAGL1, CXCR4, HSPA2, MAP7D2, MT1HL1, DAZL, KIF14, DESI2, CDA, DMXL1, PLCL2, FGF2, EED, INSM1, DKK4, RGS16, TPR, LEFTY1, RBM24, PCSK1, NEFM, WNT8A, TRDMT1, LY6G6D, ACTC1, ACTA1, ATRX, SLC39A8, SLC38A4, TNFSF9, HEATR3, AMIGO2, THBS1, RTKN2, ESCO1, B3GALNT1, LCK, DDX17, DYNC1I1, HOXA5, AKR1C3, DUSP6, ZIC1, DUSP9, ARRB1, ETV5, ADGRV1, HOXA1, ELMOD1, ZNF385C, TFPI2, ZNF91, STMN2, MED18, DNAJC15, DHRS2, TMTC3, HMGCS1, MEIOC, CFAP97, ERVH48-1, CHD2, L1TD1, CCDC88A, VGLL3, FGF4, SLC25A13, HS6ST2, CENPF, GUCY1B1, THRB, MYCT1, FANCB, GABBR2, DKK1, H2BC5, CCDC18, ST6GAL2, N4BP2, SPRY4, BHMT, LHFPL6, TM6SF1, CHAC1, EIF4G3, AQP3, SP5, HOXD1, ACTG2, SOX9, TEX15, PNISR, RAC1, SERPINB9, ZFR, PCDH17, BCLAF1, MINDY2, NFE2, PIK3C2A, LY75, GNAL, CPM, ZCCHC7, PHLDA1, RAB39B, FGD4, CXCL14, CTH, DLK1, KDR, NCAM1, TSGA10, DLX5, IQCH, KLF4, FZD10, CCT4, ZCCHC12, EGFL6, SYT1, GAS1, ABAT, AGTPBP1, OSBPL8, BMP2, HOXB1, TMEM33, GADD45G, CACNA2D1, PAPLN, TRIM22, MAMDC2, TNF, ANO4, MSX2, PLK2, HNRNPU, DPP10, TET2, ZNF311, HPGD, MGARP, LTN1, CDK6, CCDC92, IGFBP7, CBX4, FOSL1, MICU3, P2RY1, SPRY2, GDF3, NEFH, SFRP2, VWDE, TAP2, SCIN, H1-2, C11orf96, FGF19, HEATR1, SLC7A11, ZFPM2, GAL, MT1G, AFF3, MANEA, SLIT2, MZT1, CENPE, G0S2, FOS, BRIP1, FOXA2, RSPO3, PRELID2, NEDD9, EGR1, PDZRN3, VMA21, WNT5B, SHISA2, S1PR3, SOCS1, CCL26, RBM20, WLS, LRAT, NUCKS1, CDK1, HOXB3, CFAP96, ZFP64, PYY, HAS3, PSMA5, RASSF4, HTR1D, SUPT16H, SLC16A7, VDAC3, LRCH2, PRSS35, IFI16, TAFA2, SELENOP, AFF4, STOX1, FAR1, VEGFA, SEMA6A, B3GALT5, HTR7, OTX2, THBS2, TBC1D32, PRRC2C, MECOM, NPL, ABCG1, RHOB, WDHD1, APOBEC3B, DST, ANXA1, GATM, RABGAP1L, RET, DLX6, MEGF10, PAWR, JMJD1C, MDM2, TFAP2A, FBXL14, H1-3, ARID5B, KLHL14, TCAF1, SOX2, GABRB2, UNC5A, CST1, CLMP, RASSF8, XK, GPAT3, ENC1, ANKRD37, TNMD, PAQR9, DLG1, ZNF75D, SMIM10L2A, ZNF480, NLGN1, G3BP1, TSC22D3, ALDH1L2, NIBAN1, HHEX, ZNF681, MAFF, SLITRK5, CH25H, MPPED2, ZNF682, GPR83, TLE4, HERPUD1, AREG, TMF1, TAFA4, EEF1D, BDP1, SMCHD1, UBE2QL1, SHISA3, NASP, SH2B3, NKTR, APCDD1, SEMA3C, ABCG2, FILIP1L, TSHZ1, MORF4L2, FILIP1, ACSL1, ZNF107, CBL, CLCN5, CDX2, PGK1, MYC, REL, MT1H, SCNN1G, ARHGAP29, RERG, ARX, PLEKHA2, FAM111B, IL15, ZNF770, PRKCB, SLC30A1, ARHGAP24, RPAIN, FAM162A, TMEM170B, MIXL1, ADGRG6, NANOG, ASPM, COLEC12, SLC16A3, FOXG1, RSF1, LYPD1, RBAK, STYX, SFN, STC1, PRKAA2, PLA2G4A, MYRFL, ZNF430, TRH, HOXA3, DSEL, UNC93A, RUFY2, DNER, PITX2, DDX6, MAFB, ST8SIA1, ANKRD12, TTC29, ELOVL2, ATP6V0A4, NRXN1, EEA1, FUT9, SLC1A2, COL6A1, SERPINE2, SYNE2, SLC1A4, NFE2L3, B3GNT7, MRPS15, KIF26B, MT1X, LAMP5, C5orf24, SREK1, PREX2, CDX1, SSTR1, MAP2, ANOS1, ADAMTS18, RGMB, CCR7, ALG10B, APELA, METTL9, DCLK1, PLAT, MAP9, INHBE, ELAVL3, CNTNAP2, DTNA, SKIC3, EOMES, NEK3, WDR76, ZDBF2, RBMS3, PGAP1, CEBPB, ID1, ABCA1, KMT2A, HRK, WNT5A, FOXP2, FAM13C, LRRC2, FLT1, KCTD16, ZDHHC21, GATA4, GABRA5, DUSP4, TNFSF11, MMP16, RUNDC3B, PROX1, EGR3, KRT19, RPS11, HAS2, CLGN, ETS1, NODAL, IKZF2, PTGER4, FSTL5, NTRK2, UBE2D3, PRNP, DIO2, ETS2, FBXO22, CREB5, DDIT4, ME1, MT1E, THAP9, GREB1L, TMEM150C, MOBP, AURKA, H1-4, ALG5, ABHD12B, OPRK1

Column: tx1c00392_si_002.xlsx-Methorexate-ZNF503
Caption: tx1c00392_si_002.xlsx
Genes (639): SAMD4A, RBM24, UBE2QL1, RPS11, HAS2, SERPINB9, ABAT, ALG10B, IFI16, KRT38, MORF4L2, EDNRB, KIF21A, NANOG, PCDH18, SCIN, DPP10, CBX4, WDR76, EOMES, TTC39B, IL15, HOXA1, GADD45B, MAFB, SKAP2, TAP2, SP5, HRK, FBXO22, YBX3, APOBEC3B, LMO3, PLCL2, UTRN, PRELID2, AFF4, PCDH7, EED, TFAP2A, ME1, FUT9, MRPS15, TNF, CH25H, GPAT3, TEX15, PROX1, LAMP3, ZBTB10, GTSF1, TMEM170B, BOLA2, PHLDB2, MT1X, ATRX, H1-4, NRXN1, TRIB3, ZFP64, MBNL3, B3GNT7, CCDC92, PAWR, UNC93A, EIF5B, STOX1, CCNA1, SPP1, CCDC18, JUN, LRRC2, BMP2, SFRP1, LAYN, EPHB1, TBXT, BCLAF1, SH2B3, SOX3, IER3, H1-3, HOXB2, RPAIN, NPL, IGFBP3, CLMP, ANXA1, NFE2L3, CEP290, DDIT3, EGFL6, NFE2, DST, PLPPR4, ANOS1, RSPO3, HEY1, IL17RD, CDH11, MPPED2, FOXA2, H2BC5, RIN2, PRTG, MEIOC, SMIM43, ZNF718, ID4, CENPF, INHBE, CTHRC1, CDK1, HTR1D, DYNC1I1, VDAC3, EGR1, TRH, EEF1D, HOXB1, RBAK, VEGFA, PARL, WNT5B, ABCG1, SOX2, THBS1, DAZL, PRRX1, ZNF703, MEIS2, ACSL1, ANXA3, DIS3, PTGER4, PHLDA1, MAP9, ENC1, PREX2, ABCG2, LPAR6, PAX3, NTRK2, IFRD1, TMCC3, DLK1, MED18, ATP1B3, LIN7A, GSAP, CHD2, CALB1, STYX, PHACTR2, ZNF681, JMJD1C, ZNF385C, SATB2, TRIM22, CCR7, PRNP, GABRB2, ARMH4, TNFRSF19, PAPLN, PCSK1, AFF3, PPP4R4, PAG1, BCL6, MT1G, EDAR, CDX2, NR5A2, CTCFL, PCDH8, OPRK1, P2RY1, HHEX, LIFR, IQCH, SMG1, HOXB3, EEA1, SLC1A4, SLIT2, AFDN, TTC3, GPM6A, PPP1R3B, MSX1, APELA, PRKAA2, DCLK1, TM6SF1, PRDM5, ARRB1, GNAL, MT2A, MSX2, CXCL14, GOLGA4, ANKRD12, ZNF430, NSL1, SLC30A1, EML1, SLC18A2, CADM2, VSNL1, ZCCHC7, NRK, TRDMT1, LY75, FANCB, NCAM1, KIF26B, DLX6, FGF18, FZD1, CALCR, LY6G6D, RPL37A, SYT1, LEF1, PRKCB, FILIP1L, GADD45G, MKX, BNC2, ADGRV1, THRB, TSGA10, FAM76B, SPRY4, ACTA1, RGS16, AKR1C3, WDR72, ETV1, LRRC3B, DNER, ETS2, RTKN2, ATP6V0A4, SKIC3, SMCHD1, MAFF, SPRY2, SFPQ, KCTD16, SLC25A13, FEZ1, ABCA1, MDM2, TMTC3, PITX2, FZD10, APCDD1, MAP7D2, LEFTY1, PLEKHH2, H1-2, NAALAD2, CLCN5, FSD1L, RHOB, HEATR1, STON2, NIPBL, PUS7L, OSBPL8, FOXP2, CST1, HTR7, DDX17, OTX2, CXCL6, CDK6, AKAP9, PIK3C2A, HPGD, RABGAP1L, WNT5A, TNMD, CHD9, CCT4, FBXL13, HAS3, SLC1A2, PCK2, ZNF107, ELOVL2, WLS, ZMYM2, TIMP3, ADGRG2, TLE4, DDX6, AURKA, KLHL14, TBX3, GLB1L3, NPTX2, SOX9, FGFBP3, SCNN1G, MFAP3L, NRXN3, NKTR, CENPE, HMGCS1, CPM, STC2, HSPA4L, GATA4, VIL1, INSM1, THAP9, HINT3, ZNF480, NASP, TNFRSF11B, TSC22D3, CCDC186, PDLIM3, AREG, PNN, LHFPL6, VMA21, DUSP9, SHISA2, SEMA6A, ZIC1, ZDHHC21, CALCA, MIXL1, SREK1, FZD3, MYCT1, SSTR1, COLEC12, VWA5B1, GPRIN3, PSMA5, SHISA3, DMXL1, GAL, SLC16A3, LACC1, CCDC88A, ACKR3, HOXA5, G3BP1, MAP2, DLX5, CEBPB, METTL9, CLDN11, MEGF10, HEATR3, LPAR4, PRDM1, PRR14L, NAA30, ZNF770, SP8, LEFTY2, ZNF682, G0S2, PLA2G4A, GDF15, PNISR, TNFSF9, LTN1, CNTNAP2, VGLL3, SLC39A8, PYY, NKX1-2, PCSK9, REL, MANEA, TNFAIP6, HNRNPU, DKK4, CDA, GATM, ZEB2, TAFA2, HUNK, PLAGL1, NHLH2, MACC1, TAFA4, NEFH, NCKAP1, NUCKS1, MATN3, XK, RSRP1, PGK1, TBC1D32, TTC29, CCL26, RAB39B, TWIST1, ANKRD37, RARB, ELMOD1, RORA, MYC, TFPI2, EPAS1, ESYT2, DACH1, MYRFL, SLC10A4, BOD1L1, PLEKHA2, PANK2, DTNA, ARX, KDR, SFN, TSHZ1, SMIM10L2A, PDZRN3, ZNF91, CYP26A1, THBS2, RASSF4, CXCR4, PGAP1, CDX1, AQP3, ZDBF2, MLF1, HOXA3, CFAP96, N4BP2, ST6GAL2, TAGLN, VLDLR, B3GALNT1, SERPINB1, LRCH2, DSC2, MAMDC2, FGD4, SULF2, CRYBG1, RASEF, MGARP, UBE2D3, BDP1, LCK, ZNF638, RBM20, PCDH10, SYNE2, DNAJC15, RBMS3, CHAC1, RPL14, ACTC1, NEDD9, BHMT, SLITRK5, NEK3, SFRP2, LRAT, FAM167A, WNT8A, CACNA2D1, ZNF117, KLF4, L1TD1, IRX1, FST, GULP1, ST8SIA1, ESCO1, ALG5, ANO4, MT1E, FILIP1, C11orf96, NLGN1, LIMCH1, FOSL1, TMEFF2, CLGN, B3GALT5, ELAVL3, PLAAT1, DDIT4, KIF14, HOXD1, PRICKLE1, GPR83, FAM111B, DHRS2, DIO2, DUSP6, ALDH1L2, LYPD1, LIX1, DLGAP1, FGF4, C5orf24, MINDY2, GABRA5, UNC5A, FGF21, AP1AR, VPS13A, COL6A1, PNMA2, RERG, VWDE, EIF4G3, CCN2, CXCR2, GAS1, GEN1, RUFY2, MMP16, SLC12A1, GDF3, NRIP1, PCDH17, SERPINE2, ARHGAP24, CTH, ZNF311, DSEL, ADGRG6, KRT19, KIF1A, CREB5, NIBAN1, MECOM, STC1, ERVH48-1, ASPM, SLITRK4, RGMB, JCAD, WIF1, CNTN1, CD44, PLXNC1, CYP1B1, FAM13C, LRATD1, SLC7A11, SLC38A4, ID1, MT1HL1, NEFM, PLAT, TMEM150C, HERPUD1, WDHD1, STMN2, MOBP, RBM41, ADAMTS18, DUSP4, MZT1, FGF19, WDR17, FLT1, LAMP5, RAC1, AMIGO2, FBXL14, TAC1, DKK1, CFAP97, ZFPM2, KNL1, NODAL, PTGR3, ST8SIA4, TMF1, TENM2, API5, TNFSF11, ARID5B, FOS, DUSP5, GAD1, FGF2, ETV4, SEMA3C, FAR1, RAB3IP, S1PR3, ZNF711, RSF1, ATF5, RUNDC3B, ARHGAP29, ZNF75D, ETV5, IGFBPL1, RAB30, HSPA2, SMC6, DESI2, PATJ, AGTPBP1, PRSS35, ZCCHC12, EGR3, TET2, FAT3, HS6ST2, SLC16A7, PHLDA2, HOXB8, SOCS1, TPR, GABBR2, DMRT1, ETS1, MT1H, SERPINE1, RESF1, RET, GREB1L, LZTS1, ABHD12B, CUZD1, CFAP95, FSTL5, TRIM9

Column: tx1c00392_si_002.xlsx-Valproic_Acid-ZNF503
Caption: tx1c00392_si_002.xlsx
Genes (640): ANKRD37, TRIB3, PRDM5, S1PR3, PPP1R3B, MLF1, CDK1, SMIM43, ERI1, NCAM1, LIFR, TTC29, ETS1, WDR72, NEK3, ACTC1, CTH, DDX17, DLG1, NLGN1, GPAT3, RSRP1, ARRB1, MSX1, ACKR3, TFAP2A, RAB3IP, GNAL, FZD10, PROX1, RARB, PANK2, LPAR6, ARHGAP24, PSMA5, RIT2, DMRT1, PRELID2, SLC30A1, MECOM, PAQR9, SAMD4A, G0S2, SERPINE1, TSHZ1, XK, RBM20, PGK1, HOXB1, CCR7, CALB1, PIK3C2A, FOSL1, NRIP1, HEATR1, HOXB8, JMJD1C, ETV1, HNRNPU, SERPINB1, STOX1, GAS1, MPPED2, MT1G, EIF4G3, ADGRG2, KNL1, PCSK9, SCNN1G, RPAIN, DHRS3, ANXA3, HOXA5, FSD1L, CYP1B1, RERG, TAFA4, RIN2, PRR14L, KRT38, VSNL1, GSAP, LRATD1, GREB1L, H1-2, RHOB, DUSP4, ERVH48-1, BDNF, UTRN, MYRFL, ID1, RET, SFPQ, CENPE, PTGER4, SHISA3, UNC93A, PLK2, FUT9, PRNP, DHRS2, LAMP5, FOXG1, CHD2, DDIT4, FSTL5, RTKN2, TIMP3, MT1H, GABBR2, ACSL1, CDH11, CFAP97, FAT3, TRIM9, ZNF430, DLX6, HOXD1, TNFRSF19, FBXO22, GATA4, SLC38A4, HHEX, INSM1, ABCG1, PRDM1, HPGD, PCSK1, ATRX, LACC1, TNFSF11, TNFSF9, CRYBG1, CCT4, TSC22D3, RASSF8, PHLDA1, RBAK, BICD1, PNMA2, ABCG2, HTR7, FAM167A, B3GALNT1, TRH, EDNRB, GPRIN3, YBX3, AFF3, GDF15, C5orf24, CCN1, STC2, ZNF770, CENPF, PDLIM3, ANXA1, SLC12A1, EPHA4, PLCL2, LIMCH1, PARL, LYPD1, BDP1, SP5, CH25H, FAM13C, TRIM22, TCAF1, NAA30, ZNF480, TMEFF2, MEIS2, NAALAD2, MYC, UBE2D3, RHOU, VMA21, SMG1, RGMB, MEIOC, ADGRV1, MZT1, CBL, HMGCS1, PREX2, SOX2, BOLA2, SLC1A2, TAGLN, IL15, SERPINB9, RORA, APELA, KIF14, CYP26A1, NODAL, HERPUD1, CEBPB, APCDD1, KLF4, MRPS15, MAFF, PNN, LTN1, LRRC3B, CCN2, GABRA5, STMN2, AQP3, CDK6, FZD3, NPL, SOX3, MACC1, DACH1, AURKA, MDM2, PRSS35, ZNF682, MYCT1, VCAN, CBX4, LRCH2, ST8SIA4, EED, EPAS1, GLB1L3, VEGFA, TWIST1, WNT8A, PCDH10, ZIC1, AFF4, UNC5A, RPS11, MT1X, ESYT2, KIF21A, DUSP9, CCDC18, NKTR, TAC1, IGFBPL1, GULP1, SLC16A7, PDZRN3, JUN, PLAGL1, DIO2, RGS16, KDR, TNMD, REL, MBNL3, ZNF91, CTHRC1, SHISA2, GEN1, WDR17, SREK1, PRRX1, CHAC1, NFE2, CCL26, LAMP3, PRTG, PLAT, SYNE2, LCK, CLMP, CTCFL, ACTG2, NSL1, LEFTY2, EDAR, SLC25A13, SFN, WNT5B, ANOS1, FAM76B, RPL14, C11orf96, LMO3, TPR, FGF18, AFDN, SLITRK5, DAZL, VIL1, CLDN11, RABGAP1L, EGR1, SLITRK4, ATP6V0A4, MAP2, NPTX2, RAC1, N4BP2, TRMT10A, VPS13A, SEMA6A, SUPT16H, ZNF75D, TSGA10, DDIT3, SP8, TFPI2, AQP4, HEATR3, SFRP1, RBM41, PNISR, SLC7A11, ALG5, PLEKHA2, VWA5B1, GPR83, OTX2, DST, RASEF, ALDH1L2, RSPO3, MOBP, TEX15, CST1, GAD1, CXCL6, ANKRD12, ELAVL3, JCAD, RBM24, GAL, SULF2, TM6SF1, COLEC12, SPRY4, ANO4, SOX9, MICU3, ZNF107, ENC1, CALCR, CDA, ZFPM2, TMF1, PUS7L, BOD1L1, EIF5B, MT1M, SPP1, EML1, ZEB2, MAP9, RAB30, PYY, DNAJC15, NASP, DKK1, NFE2L3, KIF26B, WDHD1, MAFB, HOXA1, PTCHD1, IQCH, PTGR3, DCLK1, DUSP5, ARHGAP29, LY6G6D, MIXL1, AKAP9, SLC16A3, NHLH2, VDAC3, TAFA2, MGARP, LMO2, MMP16, H1-4, NKX1-2, HAS2, HOXB2, NEDD9, PRRC2C, TRDMT1, VGLL3, MED18, HINT3, DSEL, AKR1C3, MAP7D2, CEP290, POLR3G, FOXA2, DYNC1I1, TENM2, ABHD12B, CXCL14, SSTR1, ASPM, NCKAP1, THAP9, FOXP2, SH2B3, PCDH17, DESI2, LY75, CDX2, ME1, FOS, CHST15, KCTD16, P2RY1, FAM111B, FILIP1, MFAP3L, NIPBL, CCDC88A, ZBTB10, DMXL1, GADD45G, IGFBP3, ST8SIA1, ZNF711, BCL6, FGF4, STYX, PAX3, SYT1, MAMDC2, JAKMIP2, IGFBP7, DSC2, BMP2, RASSF4, PRKAA2, GABRB2, PHLDB2, IRX1, PLXNC1, ARX, KIF1A, SLIT2, LIN7A, FBXL14, VLDLR, TAP2, PHLDA2, PCK2, MSX2, HSPA2, PCDH8, ATP1B3, SECISBP2L, THBS2, RPL37A, SMARCA2, ZNF681, MKX, SLC1A4, PITX2, OPRK1, APOBEC3B, RSF1, FGFBP3, TNF, DUSP6, G3BP1, ELMOD1, ETV5, B3GALT5, MORF4L2, VWDE, CXCR2, TET2, ID4, SLC10A4, NRXN1, SLC18A2, THRB, KCNT2, MINDY2, TTC3, RAB39B, HES1, AGTPBP1, TLE4, ZNF311, FZD1, TBX3, B3GNT7, STC1, SFRP2, CACNA2D1, GADD45B, FILIP1L, ATF5, FGF2, RESF1, MT2A, ZDBF2, ST6GAL2, ALG10B, RBMS3, NEFM, SEMA3C, GDF3, SOCS1, CCNA1, SKIC3, NANOG, SATB2, CXCR4, CALCA, CLGN, TBXT, MANEA, ADGRG6, WIF1, ANKLE1, MT1E, LEFTY1, SKAP2, ACTA1, TBC1D32, PGAP1, TNFRSF11B, EGFL6, ADAMTS18, BCLAF1, NTRK2, FAR1, FEZ1, PMCH, LEF1, DDX6, LIX1, FBXL13, MEGF10, WNT5A, HAS3, EGR3, NIBAN1, NEFH, RUFY2, SMCHD1, FLT1, SMIM10L2A, CFAP95, ZNF638, TMEM170B, API5, ESCO1, CCDC186, NR5A2, DPP10, NUCKS1, CALCB, CDX1, SCIN, ETV4, GATM, ZNF117, AREG, CFAP96, DKK4, LRRC2, EEF1D, LRAT, ABAT, GOLGA4, INHBE, CD44, ZCCHC7, THBS1, MATN3, CREB5, DLX5, CELF4, PAPLN, TMCC3, ARID5B, PAWR, HOXB3, PCDH18, FGF21, TMEM150C, DTNA, CUZD1, GLS, PRKCB, STON2, AMIGO2, SELENOP, BHMT, PLPPR4, FAM162B, FGD4, IFI16, EOMES, TMEM33, KRT19, HS6ST2, PRICKLE1, ZMYM2, OSBPL8, BRIP1, TMTC3, H1-3, HTR1D, METTL9, AP1AR, OGFRL1, PCDH7, FST, GPM6A, TTC39B, UBE2QL1, ZNF385C, CLCN5, ABCA1, EEA1, KLHL14, TNFAIP6, MT1HL1, FGF19, SERPINE2, KLF11, WLS, HUNK, HOXA3, DLGAP1, ZNF703, LZTS1, ZDHHC21, CNTNAP2, DNER

Column: tx1c00392_si_002.xlsx-Atrovastatin-ZNF503
Caption: tx1c00392_si_002.xlsx
Genes (644): TFPI2, ZDHHC21, ZNF385C, CDA, PCDH7, NHLH2, NEFH, COL6A1, GATA4, MAFB, PGAP1, DDX17, TSHZ1, CYP26A1, PAX3, PLPPR4, LPAR6, PTGR3, PRTG, SLC7A11, MED18, ATP1B3, MINDY2, DSC2, UNC93A, TLE4, SLC16A3, LRAT, FAM76B, UBE2QL1, NAA30, ZDBF2, RASSF8, RBM20, B3GNT7, PCSK1, C5orf24, IGFBPL1, CUZD1, NIPBL, NR5A2, CLGN, HTR1D, CTHRC1, DHRS2, LRATD1, FOXA2, NKTR, CCR7, AREG, STOX1, CCN2, FUT9, FGF8, MORF4L2, EEF1D, CXCL6, PRKAA2, THAP9, FSTL5, SERPINE2, FAM111B, SMC6, STC1, TCAF1, ERVH48-1, ST8SIA4, RBM41, TIMP3, KDR, GPR83, HAS3, LIX1, WIF1, MYC, PNN, IQCH, HS6ST2, RAB30, CRYBG1, GOLGA4, FEZ1, TMEM170B, CFAP96, FST, ZIC1, PANK2, SKIC3, FOSL1, KRT38, RTKN2, PDLIM3, ANKLE1, AQP3, ZNF91, PIK3C2A, VWA5B1, SLC38A4, DYNC1I1, AP1AR, MRPS15, ETS2, RORB, DUSP5, LEF1, GADD45B, OTX2, JUN, HOXA3, C11orf96, EDNRB, PYY, TNFRSF11B, CHST15, SCIN, CBL, ARX, TSC22D3, FGF18, JCAD, NTRK2, PLA2G4A, RGMB, SULF2, DMXL1, YBX3, GDF15, TTC39B, TTC3, ELOVL2, ARHGAP24, IKZF2, PHLDA1, FANCB, MZT1, TFAP2A, ZNF638, DKK1, ETV1, H1-3, CTH, CXCL14, DCLK1, KRT19, PITX2, SERPINB1, HAS2, TAGLN, ZCCHC12, GNAL, HINT3, FLT1, MAP9, TRIM22, TBXT, ZNF311, NUCKS1, CCNA1, CBX4, RASSF4, RHOB, GEN1, NCKAP1, OPRK1, CDX1, PRRX1, FZD3, SLC1A2, AKR1C3, IRX1, SMG1, NLGN1, ETV4, SLC25A13, TSGA10, XK, RSRP1, SFRP1, RASEF, CCDC92, SAMD4A, CALCB, MT2A, FOXP2, COLEC12, DUSP4, NODAL, EEA1, LRCH2, S1PR3, SERPINE1, CNTNAP2, EOMES, FGD4, ENC1, AFDN, BHMT, SLC10A4, PLAAT1, TPR, PCDH18, MFAP3L, AFF3, KIF1A, PRDM5, GADD45G, APOBEC3B, EIF4G3, PAG1, PARL, WNT5B, TEX15, DAZL, GABRB2, KNL1, SUPT16H, GAS1, LZTS1, FILIP1L, PNMA2, DDX6, VWDE, THBS1, VEGFA, LY75, ELMOD1, MYCT1, WNT5A, PTGER4, MT1X, ZBTB10, NRXN3, ZNF711, SYNE2, MMP16, H1-4, DIO2, RAC1, HOXB8, PCK2, CALCR, ST6GAL2, TM6SF1, NRXN1, RIN2, WDR17, CCL26, HSPA2, ZNF480, GUCY1B1, EML1, TMEM33, RPL14, VLDLR, CH25H, CDK6, CCDC18, NEK3, ZEB2, GATM, DKK4, KMT2A, CALB1, PROX1, LIMCH1, DESI2, GLB1L3, ADGRV1, SELENOP, ABCA1, NPL, MSX2, ADGRG2, LIN7A, SOCS1, PLEKHH2, TMEFF2, ALG10B, AGTPBP1, CEP290, SREK1, SFN, BCLAF1, BOD1L1, MPPED2, FAM13C, N4BP2, ZNF718, DDIT4, SATB2, IGFBP3, LAMP5, HEATR1, VPS13A, ARMH4, TMEM150C, LRRC3B, RAB39B, SKAP2, THRB, API5, ZNF117, PPP1R3B, SERPINB9, CYP1B1, HUNK, GULP1, SMCHD1, TRMT10A, HEATR3, STC2, VDAC3, RORA, CPM, EGR1, AMIGO2, ETV5, G0S2, HHEX, MT1G, MKX, CTCFL, IFRD1, EED, INHBE, RBMS3, P2RY1, MIXL1, SPRY4, PRRC2C, ZNF107, ATF5, DSEL, MAP7D2, CENPE, RUFY2, CREB5, NRK, CNTN1, ZNF770, EDAR, PAQR9, MEGF10, WNT8A, FZD1, GREB1L, TAFA4, HOXB1, ESCO1, ZFR, LEFTY2, HRK, DLX6, FAM167A, TRIB3, SEMA6A, VGLL3, ADAMTS18, KIF26B, GSAP, EPAS1, FBXL13, CEBPB, NEFM, TAFA2, NIBAN1, IL15, TBX3, PHACTR2, RPL37A, PLAT, SSTR1, REL, PLEKHA2, ACKR3, VSNL1, ZNF703, GPRIN3, HOXB2, MAFF, PLCL2, PREX2, TTC29, CCDC186, ELAVL3, SOX2, RPS11, HTR7, ADGRG6, HOXA5, SLC12A1, AKAP9, TMCC3, DST, SP5, OSBPL8, ACTA1, B3GALNT1, EGR3, KCTD16, PRNP, TBC1D32, RARB, FSD1L, THBS2, HOXA1, PAWR, CALCA, DLG1, CDK1, ASPM, AURKA, MDM2, RSF1, GTSF1, ATP6V0A4, ETS1, SYT1, KIF14, RET, DNER, PRELID2, WLS, TET2, TNFSF11, RABGAP1L, RSPO3, CFAP95, DMRT1, PHLDB2, FGF19, NFE2L3, KLF4, SFRP2, LTN1, MAMDC2, RBM24, PRR14L, DDIT3, PAPLN, LEFTY1, VCAN, CST1, DUSP9, CXCR4, FILIP1, PNISR, ID1, BOLA2, SFPQ, VIL1, PCDH8, TWIST1, DTNA, PPFIBP1, GPM6A, GAL, LMO3, SEMA3C, SLC1A4, ZNF682, CENPF, STON2, CCT4, IGFBP7, HNRNPU, RGS16, UBE2D3, FZD10, ANOS1, FBXL14, PRKCB, ARID5B, NCAM1, MT1H, SLITRK4, SLC16A7, PDZRN3, FGF21, VMA21, CXCR2, LYPD1, ZFPM2, TNF, SMIM43, PRICKLE1, CD44, PATJ, FAT3, AFF4, HOXB3, IFI16, GABBR2, NSL1, SLITRK5, MSX1, NRIP1, CHD2, SOX3, MANEA, EPHB1, GABRA5, MEIOC, ANKRD12, HPGD, SLC18A2, APELA, PRDM1, HERPUD1, OGFRL1, NEDD9, MBNL3, MYRFL, TENM2, ST8SIA1, PHLDA2, NPTX2, EIF5B, CLMP, MACC1, RPAIN, NANOG, PRSS35, IER3, DLK1, CCDC88A, NFE2, ANKRD37, SMARCA2, PLK2, UNC5A, MGARP, DACH1, MATN3, INSM1, EGFL6, GAD1, LHFPL6, CFAP97, STYX, ARRB1, TNFSF9, SMIM10L2A, CADM2, PUS7L, H1-2, KCNT2, ABHD12B, NAALAD2, LAYN, TNFRSF19, KLHL14, ZCCHC7, SOX9, SH2B3, CACNA2D1, LCK, TNFAIP6, HOXD1, TRIM9, PLAGL1, CDX2, ESYT2, LAMP3, WDHD1, GPAT3, ACTG2, STMN2, LRRC2, LY6G6D, ERI1, WDR72, RBAK, MT1E, G3BP1, BDP1, SCNN1G, SPP1, ANXA3, DUSP6, DPP10, FBXO22, SHISA3, ATRX, TRH, APCDD1, ABAT, LPAR4, FGF2, ZNF75D, METTL9, LIFR, EPHA4, MEIS2, KIF21A, CLDN11, ZMYM2, RESF1, PCDH10, JMJD1C, ANO4, TAC1, FAR1, B3GALT5, PSMA5, ID4, TAP2, PCDH17, FGF4, PTCHD1, DNAJC15, PLXNC1, ANXA1, BMP2, CLCN5, CDH11, PGK1, ARHGAP29, MAP2, MICU3, RAB3IP, TMF1, DLX5, SHISA2, DLGAP1, TNMD, BRIP1, HEY1, TMTC3, ALDH1L2, NASP, ACTC1, NKX1-2, MT1HL1, ME1, ZNF430, RUNDC3B, CHAC1, RERG, GDF3, SLC30A1, ZNF681, FOS, MOBP

Column: tx1c00392_si_002.xlsx-Levothyrox-ZNF503
Caption: tx1c00392_si_002.xlsx
Genes (649): SEMA3C, WNT5B, SKAP2, FGF2, FGF4, PCDH8, CDX2, PANK2, FZD3, CYP26A1, CTH, SP5, ID1, FGF18, ARMH4, SELENOP, GPR83, TAGLN, SLC7A11, TTC29, FOSL1, SAMD4A, DNER, HOXB3, KIF14, SMARCA2, CADM2, ABCG1, ZNF703, FUT9, GABRA5, WNT5A, RSPO3, MPPED2, EPHA4, ACTA1, SLC16A3, PRNP, CNTNAP2, KCTD16, PCDH18, ESYT2, PDLIM3, CUZD1, SFPQ, WNT8A, AURKA, SFRP2, KNL1, PLA2G4A, TRIM22, CEP290, CDA, DLX6, ZNF480, APOBEC3B, ANKRD37, LRAT, PRKCB, TRH, GADD45B, DKK1, CLDN11, GULP1, NFE2L3, ANXA1, PRTG, FGFBP3, TMTC3, DNAJC15, TNFSF9, FLT1, IFRD1, TTC3, NIPBL, WDHD1, HS6ST2, GPM6A, IRX1, PUS7L, RIN2, GABBR2, NPL, STYX, RGS16, EGR3, FZD10, FGF8, FOXP2, PLEKHH2, TAFA4, VDAC3, DDIT3, CH25H, ACSL1, GAL, CCT4, ZIC1, ADGRG6, JCAD, MAFF, CENPF, SUPT16H, ST8SIA1, SOX9, DUSP6, ARID5B, LAMP5, LY75, RTKN2, TNFAIP6, SLC12A1, IGFBPL1, LMO3, ZNF117, PDZRN3, GTSF1, TNFSF11, ETS1, SOCS1, TMEM170B, AREG, THBS1, DCLK1, MT2A, KIF26B, GREB1L, TSC22D3, AFDN, MKX, PCK2, PRR14L, ABCA1, TAC1, ALG5, SYNE2, CALCR, TMCC3, PRICKLE1, FANCB, HOXA1, MEGF10, RBM20, ZNF385C, VEGFA, ADAMTS18, SLITRK4, SCNN1G, CLMP, THBS2, ANKLE1, FAM13C, JAKMIP2, EEA1, RORB, HEATR1, SPRY2, FGF19, GEN1, TM6SF1, SHISA2, NFE2, LCK, ZFP64, AMIGO2, TNF, C5orf24, BRIP1, PTGER4, SMIM43, RUFY2, LIX1, ZNF107, ELMOD1, PLXNC1, G0S2, EOMES, DTNA, PLCL2, THAP9, HHEX, HOXB8, MT1HL1, NEDD9, PRDM5, CALCA, ZNF682, ATP1B3, GDF15, KLHL14, SLC39A8, ATP6V0A4, FOS, HTR1D, CXCL14, CENPE, EDAR, VMA21, HINT3, LPAR6, CTHRC1, HUNK, SP8, CXCL6, CCDC18, BCLAF1, HOXA3, PCSK9, SERPINE1, EIF4G3, EPHB1, TRIB3, DIO2, EGR1, MYCT1, SH2B3, CYP1B1, CCNA1, BDP1, ZCCHC12, PYY, MAMDC2, IFI16, CCR7, MEIS2, GLB1L3, PLPPR4, CBX4, NHLH2, NSL1, FAR1, S1PR3, FILIP1L, SLITRK5, RBAK, OSBPL8, HAS3, GSAP, DLG1, MMP16, ENC1, VGLL3, RASSF4, ANOS1, ST8SIA4, B3GALT5, ARHGAP29, OPRK1, VLDLR, CFAP97, EEF1D, CCL26, PPP1R3B, SCIN, FAM111B, CDX1, DSC2, SMCHD1, FBXL14, MINDY2, ACTC1, PLAT, TFAP2A, TTC39B, CDH11, RAB3IP, NEFH, AKR1C3, CD44, TAP2, FAM167A, CFAP95, NR5A2, HOXB2, ACTG2, SLC10A4, AFF4, MFAP3L, BOLA2, MGARP, ELOVL2, TEX15, SLC1A2, IQCH, H1-3, NODAL, FZD1, IL17RD, HEY1, GABRB2, DESI2, PHLDA2, FGF21, SLC30A1, ASPM, ATRX, HOXB1, RGMB, GAD1, SEMA6A, CDK6, TMEM150C, SLC16A7, PLEKHA2, ALDH1L2, DYNC1I1, DDX17, PARL, TIMP3, RAB39B, HPGD, STOX1, MZT1, FAM162A, NEK3, EDNRB, ESCO1, SKIDA1, IL15, LRRC3B, VSNL1, UNC93A, FSTL5, MDM2, ADGRG2, GDF3, CTCFL, MYC, GUCY1B1, STON2, EML1, TSHZ1, NEFM, PREX2, ERVH48-1, STC2, PRDM1, PAPLN, PLK2, RBMS3, AP1AR, RUNDC3B, KRT38, SERPINB1, ETV5, DACH1, PLAGL1, CXCR2, ZFPM2, WIF1, B3GNT7, RAC1, DDX6, MAP2, ZBTB10, AFF3, SPRY4, DDIT4, ZNF711, RERG, PHACTR2, FST, KIF1A, TRDMT1, EED, JMJD1C, RASEF, GPAT3, MAP7D2, TBC1D32, PIK3C2A, JUN, GATM, CHAC1, INSM1, WDR17, ZFR, DLK1, H1-4, MYRFL, THRB, FBXL13, VCAN, RPAIN, DHRS2, ADGRV1, CHST15, MSX1, NUCKS1, RORA, LZTS1, FAM162B, ID4, SLC18A2, CXCR4, FOXA2, MSX2, PAG1, DST, SOX3, SMIM10L2A, NCKAP1, TRIM9, APCDD1, DMRT1, UNC5A, PROX1, ARX, ANXA3, CFAP96, LYPD1, TMEFF2, NPTX2, IGFBP3, DMXL1, PRELID2, HTR7, HSPA2, BOD1L1, UBE2QL1, PGAP1, SOX2, PATJ, TSGA10, KRT19, NKX1-2, IGFBP7, H1-2, RPL37A, G3BP1, COLEC12, NKTR, FBXO22, RBM24, ABAT, ALG10B, P2RY1, PGK1, PNMA2, TWIST1, PCDH7, ZNF311, MAFB, NRIP1, CLCN5, DUSP5, PHLDB2, MT1E, GADD45G, CST1, ACKR3, ELAVL3, H2BC5, ARRB1, SERPINE2, AGTPBP1, TFPI2, DKK4, GNAL, PCSK1, APELA, PRRX1, OTX2, FEZ1, KLF4, DHRS3, WDR72, ZDBF2, PAQR9, DUSP4, DPP10, TBX3, TENM2, MED18, CEBPB, PAWR, TPR, SLC38A4, L1TD1, KCNT2, ME1, ANKRD12, PLAAT1, ARHGAP24, SYT1, STMN2, NRXN1, YBX3, TNFRSF11B, EIF5B, ATF5, COL6A1, PNN, NANOG, B3GALNT1, SMG1, AQP3, LEFTY2, HNRNPU, MEIOC, BMP2, SSTR1, ZNF91, RHOB, SLC1A4, ZCCHC7, CALCB, CDK1, SLIT2, CPM, TAFA2, KDR, GAS1, HEATR3, LRRC2, SFRP1, LIMCH1, REL, NIBAN1, CREB5, HMGCS1, SATB2, RASSF8, PITX2, SFN, SULF2, CCDC88A, RET, PCDH10, DLGAP1, ABCG2, TNFRSF19, CRYBG1, SKIC3, LAMP3, ZNF638, OGFRL1, NTRK2, RESF1, MICU3, MACC1, CALB1, XK, HOXA5, CLGN, ZNF75D, ZNF770, ETV1, CNTN1, ZMYM2, TBXT, INHBE, LIFR, EPAS1, RABGAP1L, EGFL6, PRSS35, KIF21A, MOBP, LIN7A, BHMT, STC1, GATA4, BCL6, MT1H, PHLDA1, CACNA2D1, MRPS15, CHD2, RPL14, GOLGA4, CCN2, PPFIBP1, RPS11, MT1X, LTN1, ABHD12B, MBNL3, API5, PPP4R4, VWDE, C11orf96, ETV4, NCAM1, DUSP9, LRCH2, PCDH17, CBL, DAZL, TMF1, ZNF681, NRXN3, METTL9, HERPUD1, LY6G6D, SERPINB9, WLS, ZEB2, MT1G, RSF1, LHFPL6, ZDHHC21, HAS2, ETS2, LEF1, HRK, ANO4, PRRC2C, PSMA5, TNMD, MATN3, TCAF1, IER3, SPP1, CCDC186, VIL1, FAM76B, NRK, PTCHD1, SLC25A13, FAT3, PTGR3, CCDC92, GPRIN3, VWA5B1, MORF4L2, VPS13A, KMT2A, FGD4, LRATD1, PAX3, MIXL1, FSD1L, PRKAA2, FILIP1, NASP, NAALAD2, NLGN1, SHISA3, LAYN, DLX5, LEFTY1, HOXD1, RARB, FOXG1, NAA30, DSEL, ST6GAL2, UBE2D3

Column: tx1c00392_si_002.xlsx-L-Thyronine-ZNF503
Caption: tx1c00392_si_002.xlsx
Genes (645): KLF4, SERPINB9, FGD4, GPRIN3, RBMS3, KCNT2, CYP26A1, HAS3, PITX2, AP1AR, IGFBPL1, UNC5A, MRPS15, LAMP5, PLAT, KIF26B, HOXA1, SAMD4A, FGF18, LCK, SPP1, MSX1, SLITRK5, DMRT1, SLC1A2, PLAGL1, CCDC186, MEIS2, ABCA1, MT1H, CDH11, BHMT, CALCA, STMN2, TRDMT1, NODAL, DDX6, SMARCA2, FAM162B, ZNF682, KNL1, PNN, CHD2, PLCL2, GLB1L3, MDM2, EML1, DLGAP1, ETS2, MAMDC2, ZNF703, PIK3C2A, PAPLN, VCAN, MZT1, ABCG1, DDIT4, ANKRD12, PDLIM3, SLC18A2, SERPINE2, SLC16A3, DLG1, RABGAP1L, SCNN1G, PRKCB, MMP16, ANXA1, HOXD1, PGAP1, VGLL3, PCDH8, CLCN5, TTC39B, PCSK9, RHOB, CYP1B1, DUSP4, JCAD, CENPE, PLXNC1, GULP1, NKX1-2, PPFIBP1, HHEX, AMIGO2, CST1, TFPI2, B3GALNT1, LAMP3, ATP6V0A4, APELA, PPP4R4, NRK, KRT19, HAS2, EPHB1, FZD3, DLX5, DPP10, COLEC12, VPS13A, GABRB2, GADD45B, PPP1R3B, ETV5, MSX2, SHISA2, ANKLE1, FGF8, SLC39A8, CREB5, CPM, NCAM1, TSHZ1, WNT5B, GAS1, FGF2, OSBPL8, MPPED2, TRMT10A, SH2B3, TWIST1, SLC10A4, NEFH, DLK1, KMT2A, EDAR, SOCS1, FLT1, IGFBP3, FST, ETV4, HPGD, TEX15, HOXB8, ZBTB10, HTR7, RPL37A, NAALAD2, GAD1, SKAP2, EGFL6, AURKA, C11orf96, LRRC2, G3BP1, PAWR, STOX1, MIXL1, P2RY1, TBC1D32, RPS11, GREB1L, PRR14L, SPRY2, PRRC2C, GPR83, SMG1, PRDM5, ACKR3, ETV1, TNFRSF11B, FOXG1, KCTD16, WDR17, ST8SIA1, ASPM, RTKN2, ST8SIA4, BMP2, SKIDA1, CLDN11, EIF4G3, MGARP, MYC, ZDBF2, IFI16, CLMP, CNTNAP2, SLITRK4, HUNK, WDHD1, ENC1, DAZL, FILIP1, ZFR, ID4, IER3, CXCR4, FSTL5, NR5A2, APOBEC3B, CLGN, TNMD, FZD1, BCLAF1, ELAVL3, TRIM9, MAFB, VSNL1, CEP290, BDP1, HEATR1, VLDLR, LAYN, NRXN3, ELOVL2, CCR7, TBXT, INHBE, DKK1, MOBP, LZTS1, TM6SF1, AFDN, SMCHD1, REL, RET, TRIM22, AFF3, WIF1, GNAL, PHLDB2, EED, GOLGA4, TMTC3, FAM76B, EDNRB, LTN1, LPAR6, TTC29, DMXL1, ETS1, ALDH1L2, ZEB2, FEZ1, SLC25A13, MFAP3L, FAM167A, SLC1A4, NEFM, TIMP3, RASSF8, MAFF, SHISA3, LIN7A, DST, ABAT, BOD1L1, B3GALT5, NRXN1, CADM2, SELENOP, PRICKLE1, TSGA10, ATRX, PCDH10, SLC12A1, ID1, RBM20, TMEM150C, VIL1, FGF19, NKTR, NANOG, JUN, GTSF1, SFN, MAP7D2, ATF5, G0S2, TNFAIP6, HEY1, THBS1, WLS, HERPUD1, LEF1, SULF2, RPL14, H1-4, CALCR, VWA5B1, LRRC3B, TET2, PRDM1, RSPO3, SLC16A7, EPHA4, NFE2, PAG1, AQP3, HINT3, NAA30, ACTC1, BRIP1, NHLH2, NIPBL, THRB, ACTA1, MED18, SATB2, DUSP6, SP5, ALG10B, H2BC5, NFE2L3, S1PR3, EGR1, AKAP9, FANCB, DHRS2, TMEM170B, LRAT, DYNC1I1, NRIP1, SYNE2, RORA, PRKAA2, MT1G, SLC30A1, SFPQ, PDZRN3, TTC3, PARL, FZD10, MEGF10, CD44, NIBAN1, WNT8A, HOXA3, ZNF75D, L1TD1, LRCH2, LRATD1, HTR1D, C5orf24, CTHRC1, EIF5B, MACC1, IRX1, KIF21A, ZNF770, CDX2, SOX9, SOX2, IQCH, SERPINE1, SPRY4, AFF4, DNER, PREX2, GADD45G, LIMCH1, PATJ, MT2A, ANOS1, WDR76, SMIM43, GAL, UNC93A, CENPF, SOX3, FBXL14, STC1, ZNF311, KDR, PRNP, ST6GAL2, ABHD12B, LIX1, ME1, GPAT3, H1-2, SSTR1, ADAMTS18, INSM1, FUT9, METTL9, DLX6, DSC2, TAFA4, GDF15, ZNF638, ABCG2, NASP, NSL1, RUFY2, ZNF711, ELMOD1, JMJD1C, TMF1, RESF1, PRSS35, DIO2, TNFSF11, HOXA5, MEIOC, LEFTY1, RBAK, AGTPBP1, FILIP1L, MKX, GPM6A, GDF3, MICU3, NTRK2, MT1E, TSC22D3, SCIN, PCDH18, CNTN1, ARHGAP24, ZNF91, ZNF480, CCL26, MORF4L2, HOXB2, PHLDA2, TRIB3, NLGN1, MBNL3, STC2, PTCHD1, CCDC88A, PTGR3, BOLA2, SEMA3C, CTH, CFAP97, API5, TAC1, SLC7A11, CBX4, NUCKS1, DKK4, PRELID2, CEBPB, OPRK1, CFAP96, SMIM10L2A, CDK6, ZMYM2, PROX1, TMCC3, SP8, TAP2, RERG, FBXL13, TNFRSF19, PCK2, EPAS1, PCSK1, PCDH17, CXCL6, HNRNPU, CDX1, TNFSF9, XK, GABRA5, ESYT2, EEA1, APCDD1, FGFBP3, RAB39B, FGF4, LY6G6D, FAT3, WDR72, MATN3, RASEF, RBM24, UBE2QL1, SFRP1, MT1HL1, CDA, FAM13C, LIFR, ZIC1, BCL6, ARX, TCAF1, B3GNT7, LMO3, FOXA2, ZNF718, DCLK1, DDIT3, PGK1, KIF1A, NEK3, CCNA1, ARID5B, TAGLN, EGR3, THAP9, PLEKHH2, FOSL1, EEF1D, FAM111B, PSMA5, FGF21, CDK1, LY75, DUSP9, STON2, HOXB3, MAP2, DUSP5, PAX3, CUZD1, PHACTR2, RBM41, ERVH48-1, PYY, ANKRD37, RIN2, NCKAP1, THBS2, TPR, ADGRG6, SREK1, H1-3, CCN2, GATA4, HS6ST2, PCDH7, ZDHHC21, RORB, SERPINB1, CALB1, GEN1, DDX17, OTX2, EOMES, ESCO1, PLPPR4, NEDD9, DACH1, FBXO22, TENM2, CHAC1, RGMB, ZNF107, STYX, DSEL, KIF14, AKR1C3, RSF1, PUS7L, ARRB1, TMEFF2, ARHGAP29, ACTG2, FOS, VDAC3, ZNF385C, CBL, CCT4, IGFBP7, GATM, MT1X, ACSL1, CHST15, LYPD1, RPAIN, COL6A1, HOXB1, SLIT2, CCDC18, PLEKHA2, PTGER4, FAR1, SYT1, RARB, CH25H, PHLDA1, RGS16, CFAP95, DTNA, GSAP, TFAP2A, LHFPL6, KRT38, VMA21, SEMA6A, VWDE, PLA2G4A, ARMH4, YBX3, DNAJC15, WNT5A, CXCR2, HMGCS1, IL15, CRYBG1, MAP9, ZNF117, TRH, RUNDC3B, ZCCHC7, HSPA2, FSD1L, TAFA2, PANK2, CXCL14, RAB3IP, CTCFL, ANXA3, ADGRV1, SLC38A4, VEGFA, PRTG, PLAAT1, AREG, TBX3, DHRS3, KLHL14, FAM162A, UBE2D3, DESI2, NPL, MYCT1, PNMA2, RAC1, OGFRL1, ZFPM2, SKIC3, MYRFL, JAKMIP2, ATP1B3, RASSF4, NPTX2, TNF, MINDY2, ADGRG2, SFRP2, CCDC92, LEFTY2, ZNF681, CACNA2D1, HEATR3, GABBR2, ANO4, PRRX1
